Source: Rummagene, which extracts columns of genes from supplementary tables. Genes are given as human symbols even where the study used another organism, and not in the table's order.

Genes (869): A2ML1, ABCA1, ABCB1, ABCC4, ABCC8, ABI3BP, ACADL, ACKR3, ACKR4, ADAM12, ADAMTS12, ADAMTS2, ADAMTSL3, ADGRG2, ADGRG3, ADGRG6, ADGRL4, ADORA2B, ADRA1D, AGTR1, AHNAK, AIM2, AJUBA, AKR1C1, AKR1C2, AKR1C3, ALDOB, ALOX15B, ALOX5AP, ALX4, ANG, ANGPT1, ANGPT2, ANGPTL5, ANO2, ANPEP, ANTXR2, ANXA2, ANXA3, AOAH, APCDD1, APOBEC3C, APOD, APOL1, APOLD1, AQP4, AQP9, ARC, ARG1, ARHGAP10, ARHGAP15, ARHGAP42, ARHGEF38, ARHGEF5, ARPC1B, ATF1, ATOH8, ATP11C, ATP12A, ATP8B4, AZGP1, B4GALT1, BAG3, BAIAP2L1, BAMBI, BCL2A1, BCL6, BDH2, BICC1, BICDL2, BIRC3, BLNK, BMP4, BMP5, BMP6, BNC2, BST1, BTG1, BTK, C1QA, C1R, C1S, C2, C3AR1, C5AR1, C5AR2, C7, C8orf88, CA9, CACNA1H, CALD1, CALHM1, CAPN2, CARD16, CARD6, CASP1, CASP4, CASP7, CASP8, CASS4, CAV1, CAV2, CCL5, CCN2, CCN3, CCN4, CCNA2, CCR9, CD163, CD177, CD180, CD209, CD302, CD34, CD38, CD4, CD48, CD53, CD58, CD69, CD84, CD86, CD8B, CDA, CDC50B, CDK2, CDR2L, CEACAM21, CEBPB, CEBPD, CELSR1, CEMIP, CES1, CFAP47, CFAP61, CFAP73, CFD, CFH, CFI, CGAS, CH25H, CHEK2, CHORDC1, CHRM2, CHRM4, CHRNB2, CKLF, CKS2, CLDN16, CLDN7, CLEC1A, CLEC2B, CLEC3B, CLEC4E, CLEC7A, CLEC9A, CLIC1, CLIC2, CLIC3, CLIC6, CNN2, CNP, CNTN2, COL1A1, COL1A2, COL2A1, COL3A1, COL6A2, COL6A3, COL8A1, COL8A2, CPAMD8, CPLX1, CPQ, CR1, CRABP1, CRABP2, CREM, CRYGN, CSF1R, CSF2RA, CST7, CTSC, CTSK, CTSS, CXCL1, CXCL13, CXCL2, CXCL3, CXCL5, CXCL8, CXCR1, CXCR2, CXCR4, CYBA, CYBB, CYP1B1, CYTIP, CYTL1, DAB2, DAO, DCN, DDIT4, DDIT4L, DDR2, DDT, DHRS3, DHRS9, DIO3, DNAH1, DNAH17, DNAH2, DNAJB1, DOCK2, DOCK8, DOK2, DRC5, DRD4, DSC2, DSG2, DSP, DUSP1, EBF2, ECEL1, ECM2, EDN1, EFNA4, EGFL6, EGFLAM, EGFR, EIF3CL, ELF1, EMCN, EMILIN2, EMX2, ENPP1, EPHA2, EPS8, ESM1, EVI2B, EYA1, EYA2, EZR, F10, F13A1, F5, FABP7, FAM20A, FBLN1, FBLN5, FCER1G, FCGR2A, FCGR2B, FCGR3B, FCGRT, FCN1, FCN3, FER1L6, FEZF1, FGF10, FGF2, FGL1, FGL2, FGR, FKBP5, FLI1, FLT1, FMO2, FMOD, FOLR2, FOXC1, FOXC2, FOXD1, FOXD2, FOXF1, FOXF2, FOXO1, FPR2, FRZB, FSTL1, FXYD3, FXYD4, FXYD5, FYB1, FZD1, FZD2, FZD7, FZD9, G0S2, GABRD, GABRE, GABRR2, GADD45B, GAL, GALM, GAS1, GBP3, GDF15, GDNF, GEM, GJA1, GJA4, GJB2, GJB6, GLI1, GLIS3, GLP1R, GMFG, GMNN, GNA13, GNG11, GNG12, GNRH1, GPC3, GPC4, GPC6, GPER1, GPR160, GPR183, GPR34, GPR4, GPR55, GPR65, GPR83, GPRC5A, GPSM3, GRAMD1C, GRB14, GRID2IP, GRIK3, GRIN3B, GRTP1, GSDMD, GSX1, GUCY2D, H1-2, H2AC6, H2AC8, H2BC11, H3C10, H3C6, H4C8, HCLS1, HCN2, HCRTR1, HCST, HEBP2, HES1, HES7, HGF, HHEX, HIF3A, HILPDA, HK2, HK3, HLA-DMB, HLA-DPA1, HLA-DPB1, HLA-DQA1, HLA-DQB1, HLA-DRA, HLA-DRB1, HMGN5, HPGD, HPGDS, HPN, HPR, HS3ST3A1, HSD11B2, HSPA1A, HSPA1B, HSPA6, HSPB1, HTR2C, HTR6, HYAL2, ICAM2, ID1, ID3, IER3, IFI16, IFITM1, IFNGR1, IFRD1, IGF2, IGF2BP2, IGFBP3, IGFBP5, IGFBP6, IGSF6, IKZF1, IKZF3, IL13RA1, IL17RB, IL18, IL18R1, IL18RAP, IL1R1, IL1R2, IL2RG, IL6, IL7R, INPP5D, INSRR, IQGAP2, IRAK3, IRF8, IRS4, ITGA1, ITGA10, ITGB8, ITGBL1, ITIH2, ITPR2, ITPRIP, JAG1, JAM2, JAML, JUNB, KANK2, KCNC3, KCNE4, KCNE5, KCNG2, KCNH4, KCNK4, KCTD12, KDF1, KDR, KIF12, KIF6, KLF15, KLF2, KLF4, KLF5, KLHL6, KNL1, KRT18, KRT19, KYNU, LAIR1, LAMA2, LATS2, LBX2, LCP1, LEPR, LHX1, LHX2, LILRA5, LILRA6, LILRB2, LILRB3, LILRB5, LIPC, LPAR6, LPL, LPO, LRG1, LRRC32, LRRC55, LTBP2, LY75, LY86, LY96, LYVE1, LYZ, MAB21L1, MAF, MAFF, MAGEA12, MAN1A1, MAP3K8, MAP6D1, MARCO, MARVELD3, MBP, MCOLN3, MCTP2, MDFI, MECOM, MEOX2, MERTK, METRNL, MGAM, MGARP, MGP, MICB, MILR1, MKLN1, MLKL, MMP14, MMP9, MMRN1, MNDA, MPIG6B, MPZL2, MRAS, MRC1, MRC2, MRGPRF, MSLN, MSR1, MSTN, MSX1, MSX2, MT1A, MT1E, MT1F, MT1G, MT1H, MT1M, MT1X, MT2A, MYBPC1, MYBPH, MYC, MYCBPAP, MYH14, MYH7, MYH7B, MYL12A, MYLK2, MYO15A, MYO18B, MYO1D, MYO1F, MYOF, NAMPT, NANOS1, NCF2, NCF4, NDNF, NEDD4, NEFH, NEUROD1, NEXN, NFATC4, NFE2, NFIL3, NFKBIA, NFKBIZ, NID1, NIPAL4, NKX6-1, NOD2, NOS1, NOS3, NOSTRIN, NOTCH2, NOX1, NPC1L1, NPFFR2, NPNT, NPY, NR2F2, NTRK1, NUPR1, NWD1, OGN, OLFM4, OLFML2A, OMD, OR1F1, OR2M4, OR2T6, OR2W3, OR7C1, OSR1, OXTR, P2RX2, P2RX6, P2RY14, P4HA1, PAPSS2, PAQR5, PARD3, PARVG, PAWR, PCDH18, PCK1, PCOLCE, PDE6B, PDGFD, PDGFRL, PDLIM1, PDYN, PDZD7, PDZK1, PEAR1, PECAM1, PERP, PGF, PGR, PHLDB2, PI15, PIK3AP1, PIK3CG, PITX1, PKD1, PKD1L2, PKHD1L1, PKP2, PLA2R1, PLAC8, PLAUR, PLEK, PLEKHG4B, PLN, PLOD2, PLSCR1, PLSCR4, PNP, PODN, PPEF1, PPP1R1C, PRDM6, PRELP, PRG4, PRKD3, PRKX, PRLR, PROK2, PROS1, PRPH2, PRRG4, PSTPIP2, PTGDR, PTGER2, PTGER4, PTGES, PTGFR, PTPN13, PTPN22, PTPRC, PYCARD, PYGL, RAB13, RAB20, RAB32, RAB3B, RABGEF1, RANBP3L, RARRES2, RASA4, RASGRP1, RASGRP4, RBM47, RBMS3, RBPMS2, RCC1, RCN1, RFLNA, RGCC, RGS1, RGS10, RGS18, RGS2, RHO, RHOD, RIT2, RNASE2, RNASE6, RNF144B, RPS15A, RS1, RUNX1, S100A10, S100A11, S100A12, S100A4, S100A8, S100A9, S100B, S100P, S1PR3, S1PR4, SAMD9, SAMSN1, SARNP, SCARA5, SCEL, SCIN, SCN1B, SCNN1A, SCTR, SDC2, SECTM1, SEMA3C, SEMA3D, SEMA5B, SEPTIN4, SEPTIN5, SERPINA1, SERPINA5, SERPIND1, SERPING1, SERPINH1, SESN1, SETSIP, SEZ6, SFRP2, SGK1, SH2D3A, SHOX2, SIGLEC1, SIGLEC8, SIX1, SIX2, SIX4, SLA, SLC13A4, SLC15A2, SLC16A1, SLC16A12, SLC16A9, SLC22A2, SLC22A3, SLC22A6, SLC22A8, SLC23A3, SLC25A21, SLC26A2, SLC26A7, SLC2A5, SLC30A3, SLC31A2, SLC34A3, SLC38A11, SLC38A2, SLC39A12, SLC43A3, SLC47A1, SLC4A11, SLC4A9, SLC52A3, SLC5A1, SLC5A3, SLC5A5, SLC6A12, SLC6A13, SLC6A20, SLC6A5, SLC7A11, SLC7A2, SLC7A7, SLC8A2, SLCO4A1, SLFN11, SLFN12, SLPI, SMAD6, SMTN, SNAI2, SOCS3, SP100, SPARC, SPINK2, SPINK8, SPINT1, SRARP, SRGN, SRPX2, SST, STARD8, STEAP4, STK17B, STOM, STRA6, STX1A, STX1B, SULT1A2, SULT1B1, SV2C, SVIL, SYK, SYT2, SYT5, SYTL4, TAC1, TAL1, TAS2R19, TBX15, TBX18, TBX3, TBX5, TBXAS1, TCIRG1, TEAD2, TEC, TENT5A, TENT5C, TES, TEX15, TFAP2C, TFEC, TFPI, TFPI2, TGFBR2, TGFBR3, TGIF1, TH, THSD4, TIMP1, TIMP3, TINAGL1, TLR1, TLR2, TLR4, TLR5, TLR6, TLR7, TLR8, TM4SF1, TMEM100, TMEM215, TMEM45B, TMEM63A, TMIGD2, TMIGD3, TNFAIP3, TNFAIP8, TNFRSF10A, TNFRSF10D, TNFRSF11B, TNFRSF1B, TNFSF8, TNNC1, TP63, TPD52L1, TPT1, TRIM38, TRIM46, TRIM5, TRIM54, TRPM1, TRPV6, TSC22D3, TSKU, TSLP, TTC29, TUBA1A, TUBB4A, TWIST1, TYROBP, UHRF1, USP53, UTS2R, VAMP8, VASP, VCAM1, VCAN, VENTX, VIM, VNN1, VSIG4, WFIKKN2, WNT16, WNT6, WWTR1, YAP1, YBX3, ZC3H12A, ZFP36, ZFP36L1, ZFP36L2, ZIC1, ZIC2, ZIC3, ZNF217
Column: Table2.XLSX-GO_Resullts_all_controls-Gene_name

Genes (858): A2ML1, ABCA1, ABCA6, ABCC2, ABCC4, ABI3BP, ACADL, ACKR3, ACTL6A, ADAM28, ADAMTS12, ADAMTS2, ADAMTS9, ADAMTSL3, ADGRG2, ADGRG3, ADGRG5, ADGRG6, ADGRV1, ADORA2B, ADORA3, ADRA2B, ADRB2, AGBL4, AGTR1, AHNAK, AJUBA, AKR1C1, AKR1C2, AKR1C3, ALDOB, ALOX15B, ALOX5AP, ANGPT1, ANGPT2, ANGPTL5, ANGPTL7, ANO2, ANPEP, ANTXR2, ANXA2, ANXA2R, ANXA3, ANXA6, AOAH, APCDD1, APLN, APOBEC3C, APOD, APOL1, AQP3, AQP4, AQP6, ARC, ARG1, ARHGAP15, ARHGAP42, ARHGAP5, ARHGAP6, ARHGDIB, ARPC1B, ATOH8, ATP11C, ATP8B4, AZGP1, B3GNT8, B4GALT1, BACH1, BAG3, BAIAP2L1, BAMBI, BCL2A1, BCL2L11, BCL6, BDH2, BICDL2, BIRC3, BLNK, BMF, BMP4, BMP5, BMP6, BNC2, BNIPL, BOC, BST1, BTG1, BTK, C3AR1, C5AR1, C5AR2, C7, C8orf88, CACNA1G, CACNA1H, CACNA1S, CALHM1, CAPN2, CARD6, CARD8, CARNS1, CASP1, CASP4, CASP6, CASP7, CASP8, CASS4, CCL2, CCN2, CCN4, CCNA2, CD163, CD177, CD302, CD33, CD34, CD4, CD40, CD55, CD58, CD84, CD86, CDA, CDC50B, CDK2, CDKN1A, CDKN2B, CDKN2C, CEACAM21, CEBPB, CEBPD, CELSR1, CEMIP, CEP152, CES1, CFAP47, CFAP54, CFD, CFH, CGAS, CHEK2, CHORDC1, CHRM2, CHRM4, CHRM5, CHRNA2, CHRNB2, CHST3, CHST9, CILP, CLDN15, CLDN7, CLEC18B, CLEC2B, CLEC4E, CLEC7A, CLEC9A, CLIC1, CLIC3, CLIC6, CLSTN2, CMTM3, CMTM7, COL1A1, COL1A2, COL2A1, COL4A6, COL6A3, COL8A1, COL8A2, CORT, CPAMD8, CPNE3, CPQ, CR1, CRABP1, CRABP2, CRYBG3, CRYM, CSF1, CSF1R, CSF2RA, CSF3R, CST7, CTF1, CTSC, CTSK, CTSS, CUBN, CXCL16, CXCL5, CXCR2, CXCR4, CYBA, CYBB, CYP1B1, CYTIP, CYTL1, DAB2, DCN, DDIT4, DDR2, DHRS3, DHRS9, DIO3, DKK1, DLEC1, DLL1, DMRTC1B, DNAH11, DNASE2B, DOCK2, DOCK8, DOK1, DSC2, DSE, DSG2, DSP, DUSP1, DYNC1I1, EBF2, EBI3, ECM2, EDN1, EFNA4, EGFLAM, EGFR, EIF3CL, ELF1, ELF4, EMILIN2, EMX2, ENOSF1, ENPP1, EPHA2, EPS8, EVI2B, EYA1, EYA2, EZR, F10, F13A1, F2R, F2RL1, F5, FAM20A, FANCC, FAS, FAT4, FBLN1, FCER1G, FCGR2A, FCGR2B, FCGR3B, FCGRT, FCN1, FCN3, FGD2, FGF10, FGF2, FGL1, FGL2, FGR, FHL5, FITM1, FKBP5, FLI1, FMO2, FMOD, FOLR2, FOXC1, FOXC2, FOXD1, FOXD2, FOXD4, FOXD4L1, FOXF2, FOXJ1, FOXO1, FRZB, FXYD3, FXYD5, FYB1, FZD1, FZD2, FZD7, FZD9, G0S2, GABRD, GABRR2, GADD45B, GALM, GALR1, GAS1, GATA2, GCNT2, GEM, GJA1, GJB2, GJB6, GJD2, GLI1, GLP1R, GLUL, GMFG, GMNN, GNA13, GNRH1, GPC3, GPC4, GPC6, GPER1, GPR146, GPR160, GPR183, GPR34, GPR4, GPR55, GPR65, GPR83, GPSM3, GRAMD1C, GRB14, GRIK3, GRTP1, GSDMD, GSTZ1, GZMM, H1-2, H2AC6, H2BC11, H2BC21, HAVCR2, HCLS1, HCRTR1, HCST, HERC5, HES1, HES7, HFE, HHEX, HIF3A, HK2, HK3, HLA-DMB, HLA-DPA1, HLA-DPB1, HLA-DQA1, HLA-DQB1, HLA-DRA, HLA-DRB1, HLX, HMGCR, HMGN5, HPGD, HPGDS, HPR, HSD11B2, HSD17B1, HSPA1A, HSPA1B, HSPB1, HTR2C, HTR6, HVCN1, HYAL2, ICAM2, ID1, ID3, IFI16, IFNGR1, IGF2, IGF2BP2, IGFBP5, IGSF6, IKZF1, IKZF2, IKZF3, IL10RA, IL13RA1, IL16, IL17RB, IL18, IL18RAP, IL1R2, IL2RG, IMPDH2, INPP5D, INSRR, IQGAP1, IQGAP2, IRAK3, IRF1, IRF5, IRF8, IRS4, ITGA10, ITGAM, ITGAV, ITGB8, ITGBL1, ITIH2, ITPKB, ITPR2, ITPRIP, JAML, JMJD6, JUNB, KANK2, KCNE4, KCNF1, KCNG2, KCNH4, KCNK4, KCNQ1, KDF1, KDR, KLF15, KLF2, KLF4, KLF5, KLHL6, KRT17, KRT18, KRT19, KRT5, KRT7, KRT83, LAMA2, LAMB2, LAT2, LATS2, LCAT, LCP1, LEAP2, LEPR, LHFPL2, LHX1, LHX2, LIFR, LILRA2, LILRA5, LILRB4, LILRB5, LIPC, LPAR6, LPL, LRFN2, LRP4, LRRC55, LTBP2, LY75, LY86, LY96, LYG1, LYNX1, LYVE1, LYZ, MAB21L1, MAF, MAFF, MAML2, MAP3K8, MAP6D1, MARCO, MARVELD3, MBNL3, MCHR1, MCHR2, MCOLN3, MCTP2, MDFI, MEGF10, MEOX2, MERTK, METRNL, MFAP5, MGAM, MGARP, MGP, MICB, MID1, MID1IP1, MILR1, MKLN1, MKNK2, MLKL, MMP9, MMRN1, MPST, MPZL2, MRC1, MRC2, MSR1, MSTN, MSX1, MT1A, MT1E, MT1F, MT1G, MT1H, MT1M, MT1X, MT2A, MTM1, MXI1, MYBPC1, MYBPH, MYC, MYH7, MYL12A, MYLK2, MYO15A, MYO1F, NANOS1, NCF1, NCF2, NCF4, NDNF, NDUFA13, NEDD4, NEFH, NEFL, NEURL3, NEUROD1, NEXN, NFATC2, NFATC4, NFE2, NFE2L2, NFIL3, NFKBIA, NFKBIZ, NGFR, NID1, NKX6-1, NMU, NOTCH2, NPBWR2, NPC1L1, NPC2, NPFFR2, NPY, NR2F2, NRGN, NUPR1, NWD1, NXPH3, NXPH4, ODAD3, OGN, OLFML2A, OMD, OR1F1, OR2M4, OR2W3, OR7C1, OSR1, P2RX2, P2RX6, P4HA1, PAQR5, PARD3, PARD3B, PARVG, PAWR, PCDH18, PCOLCE, PCSK1N, PDGFD, PDGFRB, PDGFRL, PEAR1, PERP, PGR, PHF24, PHLDB2, PIK3CG, PIK3R5, PIRT, PITX1, PKD1, PKHD1L1, PKP2, PLA2R1, PLAC8, PLEK, PLEKHA7, PLIN5, PLK5, PLOD2, PLPP3, PLSCR4, PLTP, PNP, PNRC1, POU3F4, PPARA, PPEF1, PPP1R36, PPP2R1B, PRDM6, PRELP, PRG4, PRKX, PROK2, PROKR2, PROS1, PRPH2, PSTPIP2, PTCH1, PTGDR, PTGFR, PTPN13, PTPN3, PTPRC, PYCARD, PYGL, QRFPR, RAB13, RAB3B, RANBP3L, RARRES2, RASAL3, RASGRF1, RASGRP1, RASGRP4, RBM47, RCC1, REL, RELA, REST, RFLNA, RFLNB, RFX2, RFX4, RGCC, RGS1, RGS10, RGS4, RHBDF2, RHO, RHOBTB3, RHOQ, RIT2, RNASE6, RNASET2, RNF135, ROCK1, RPH3A, RREB1, RTP1, RUNX1, S100A10, S100A12, S100A4, S100A8, S100A9, S100P, SAMD9, SAMHD1, SAMSN1, SASH1, SASH3, SCARA5, SCEL, SCIN, SCN1B, SCN2B, SCN3B, SCN5A, SCNN1G, SDC2, SDSL, SECTM1, SELENOP, SELL, SELPLG, SEMA3C, SEMA3D, SEMA5B, SEPTIN5, SERPINA5, SERPIND1, SERPINF2, SERTAD1, SERTAD3, SETSIP, SEZ6, SFRP2, SGK1, SH2D6, SHOX2, SIGLEC8, SINHCAF, SIPA1, SIX1, SIX2, SIX4, SLA, SLC13A4, SLC15A2, SLC16A1, SLC16A12, SLC16A9, SLC1A3, SLC22A2, SLC22A6, SLC22A8, SLC26A2, SLC26A7, SLC2A5, SLC38A2, SLC39A12, SLC43A3, SLC47A1, SLC4A11, SLC5A3, SLC5A5, SLC6A12, SLC6A13, SLC6A20, SLC7A11, SLC7A2, SLC7A7, SLC7A9, SLC8A2, SLCO4A1, SLFN11, SLPI, SMAD6, SNAI2, SNAP23, SOCS6, SOX2, SP1, SP100, SPACDR, SPARC, SPOUT1, SRARP, SRGAP1, SRGN, SRPX2, SST, STEAP3, STEAP4, STK17B, STOM, STRA6, STX1A, STX1B, STXBP4, SULT1B1, SYK, SYNE2, SYP, SYT2, SYT4, SYT5, SYTL1, SYTL4, TAC1, TACR3, TAL1, TARBP1, TBX15, TBX3, TBX6, TBXAS1, TCF7L1, TCIRG1, TDRD9, TEAD1, TEAD2, TEC, TENT5A, TENT5C, TES, TEX15, TFAP2C, TFEC, TGFB1, TGFBR2, TGFBR3, TGIF1, TGIF2, TH, THSD4, TIMELESS, TIMP3, TIPARP, TJP3, TLR1, TLR2, TLR4, TLR5, TLR6, TLR7, TLR8, TMC8, TMEM100, TMEM38A, TMIGD3, TMPRSS5, TNFAIP3, TNFAIP8, TNFRSF10D, TNFRSF11B, TNFRSF1B, TNNC1, TOB1, TP53INP1, TPD52L1, TPT1, TRIM38, TRIM5, TRPS1, TSC22D3, TSKU, TSLP, TUBA1A, TUBA1B, TWIST1, TYROBP, UHRF1, UNG, UROC1, USP53, VAMP8, VASP, VCAM1, VCAN, VENTX, VIM, VNN1, VSIG4, VSIR, WFIKKN2, WNT16, WNT3, WNT6, WWTR1, YAP1, YES1, ZBTB1, ZBTB37, ZC3H12A, ZFP36L1, ZFP36L2, ZIC1, ZIC2, ZIC3, ZIC5, ZNF217, ZNF480, ZNF816, ZNRF3
Column: Table2.XLSX-GO_Results_age-matched_contr-Gene_name

Paper: PMC11228582
